Gene lists read by software from the paper's tables and supplementary files (Rummagene). Names were converted to human gene symbols, whatever the organism studied; row order is not kept.

Genes (14): ATG12, ZEB1, INPP5E, PDHX, SRPX2, PAX6, TP53INP1, CNR1, HDGF, APC, YY1, CTHRC1, CDC42, PTEN
Column: rsob-9-180212.nxml--target_gene
Caption: CRC carcinogenesis. miRNAs function as either oncogenes or tumour suppressors by regulating different targets (**table 1**)  Summary of dysregulated miRNAs in CRCCTHRC1ZEB1CDC42YY1SRPX2ACSL/SCDmetadherinNotch1PAX6Capn4HDGFLRH-1COX-2 and ALOX5CNR1APCINPP5EPar4PTENTP53INP1ATG12PDHX

Paper: PMC6367136
